Gene lists read by software from the paper's tables and supplementary files (Rummagene). Names were converted to human gene symbols, whatever the organism studied; row order is not kept.

Genes (93): FKBP5, FST, TAGAP, ATN1, IFI27, CTSE, GPA33, ABCG2, GIMAP8, FAM20A, DRAM1, IFITM3, PLSCR4, CELF4, HS3ST1, AIF1L, SLC29A1, OLFM2, BHLHE22, TCP11L1, SGMS1, HCFC1R1, TIMP3, PSMD1, MSX2, OXR1, GJB2, MTMR7, TUBA8, IVL, COL5A2, GJA1, AMOT, CSPG4, LURAP1L, MT-ND3, KCNE4, GALNT14, SNX18, COL5A1, LARP4, LGR4, CASP14, PROS1, GLIPR1, CNBD2, TGFBR3, ROR1, P2RX2, CHST2, LIFR, CAPN5, CYP7B1, SLC15A2, EDN1, PRKAR2B, PRXL2A, GGCT, KIF5C, CROCC, LGALS3BP, CP, FN1, STMN1, ACTG2, APCDD1, ACTR3, PADI4, PADI2, PPP1R9A, F2R, HNRNPH2, NCOR2, RAMP1, ALDH1L1, TMEM176B, LYPD6B, RNF125, EXPH5, BMP7, PLS1, PTPN14, CD34, GLO1, BMP5, MGAT5, TLL1, DUSP1, RNPS1, MAL, PCSK9, ARSJ, ANGPT1
Column: elife-54542-fig2-figsupp1-data1.xlsx-Fig2S1A-gene_symbol
Caption: Expression levels of differentially expressed genes between wild type and Pbsn-Cre Gata3f/f displayed on Figure 2—figure supplement 1A and enrichment analysis from Figure 2—figure supplement 1C

Genes (15): SNX18, TRIM7, MT-ND3, CEP97, MEIS2, BMP5, TNPO1, ABCG2, PROS1, ACTG2, KIF5C, ZNF22, COL5A1, UNC13D, LGR4
Column: elife-54542-fig2-data2.xlsx-Fig2D-gene_symbol
Caption: Expression value for Figure 2D

Paper: PMC7525654
